Gene lists read by software from the paper's tables and supplementary files (Rummagene). Names were converted to human gene symbols, whatever the organism studied; row order is not kept.

Genes (80): ACVR2B, AK1, AKR1E2, ALS2CL, AOAH, ARID5B, ARL17B, ATP10A, ATXN1, BRD7, BTN3A2, CBR3, CCSER2, CD300A, CD84, CDC42EP3, CELSR1, CEP43, CLN8, COL18A1, DNAJC15, DUSP16, ENO1, EPHA1, EPSTI1, ERMP1, FAM241A, FAS, FGL2, GBP5, GPR137B, GPR160, GPRIN3, H1-0, HKDC1, HOXB2, HPCAL4, IFI44L, IL2RA, ISCA2, ISM1, KLF6, KLHL42, KRT72, KRT73, LPIN2, MAN1A2, MANBA, MAP3K5, MB21D2, MINDY2, MORN3, NCOA7, NQO2, ORMDL3, OTULINL, POLR2J, PREX1, PTGER2, RASA4, RASA4B, RFLNB, RPA2, RRP7A, RTL6, SAMD10, SERPINB9, SESN3, SIRAL2, SLC12A7, SLC20A1, SLC35E2B, SMYD4, SNPH, SNTG2, SP140, SSTR3, TNFRSF10A, ZNF154, ZNF718
Column: 13059_2017_1173_MOESM7_ESM.xlsx-H3K4me1-gene

Genes (140): ACSF3, ACVR2B, ADPRM, AK1, AKR1E2, ALS2CL, AOAH, ARHGAP21, ARID5B, ARL14EP, ARL17B, ATF6, ATP10A, ATXN1, AXIN2, BHLHE40, BORCS5, BRD7, BTN3A2, C21orf91, CBR1, CBR3, CCSER2, CD300A, CD5, CD84, CDC34, CDK5R1, CELSR1, CFAP20, CFAP210, CIB1, CLN8, COL18A1, CRIP1, DNAJC15, DRC8, DSC1, DUSP16, DYNC2I1, EBLN2, EIF2AK2, ENO1, EPSTI1, ERAP2, ETV6, FAM241A, FAS, FASN, FGL2, FZD6, GARRE1, GBP4, GBP5, GNPTAB, GPR160, GPRIN3, H1-0, HKDC1, HOXB2, HPCAL4, IFI44L, IL2RA, IL7R, ISCA2, ISG15, ISM1, ITGA4, KBTBD11, KCNN4, KLF6, KLHL42, KRT72, KRT73, LAPTM4B, LPIN2, LRRN3, MAN1A2, MANBA, MAP3K1, MAP3K5, MB21D2, MBOAT1, MED15, MIS18BP1, MORN3, MTX3, NCOA7, NQO2, NR1D1, ORMDL3, OTULINL, PDCD4, PEX6, PKIA, POLR2J, PPP1R10, PPP1R15A, PREX1, PRKD3, PTGER2, PURB, PYROXD1, RAB11FIP4, RAB30, RASA4, RASA4B, RCSD1, RFLNB, RGCC, RGS1, RNF169, RNF175, RPIA, RRP7A, RRP8, RTL6, S100PBP, SAMD10, SERPINB9, SESN2, SESN3, SIK1, SIRAL2, SLC12A7, SLC20A1, SLC35E2B, SLC37A4, SMYD4, SNPH, SP140, SRGN, SUCO, TNFRSF10A, TRIM65, UTP25, VWDE, ZNF154, ZNF257, ZNF543
Column: 13059_2017_1173_MOESM7_ESM.xlsx-H3K27ac-gene

Paper: PMC5346261
